Paper: PMC3805897
Source: Rummagene, which extracts columns of genes from supplementary tables. Genes are given as human symbols even where the study used another organism, and not in the table's order.

Column: ijbsv09p0907s2.xls-hiLG_vs_loLG-Symbol
Caption: loAB compared to hiAB; transcripts increased 1.4- to 1.6-fold in hiLG+loAB compared to hiLG+hiAB (**Supplementary Table 2**)  DE-genes of all comparisons  Click here for additional data file
Genes (364): A1BG, ABCB7, ABCF1, ABI1, ABR, ACSL1, ACTR3, ACVR1B, ADAM19, ADAM28, ADGRD1, ADGRG5, ADIPOQ, ADORA2A, ADORA2B, AIFM2, AKAP13, AKR1A1, ALDH3A2, ANTXR1, ANTXR2, ANXA10, ANXA11, AP2M1, AQP3, ARHGEF9, ARMCX2, ARNT, ARRB1, ASNS, ASPH, ASXL1, ATF3, ATG4A, ATP8B1, AUH, BANK1, BAZ1B, BCL2, BCL9, BIN1, BNIP2, BTG3, CA13, CAMKK2, CAPN2, CARD9, CARMIL1, CCNT2, CD101, CD247, CD274, CD3G, CD55, CD7, CD72, CD83, CD8A, CD8B, CDC42, CDC42EP3, CDH12, CDKN1A, CDKN1B, CDKN3, CEP170, CEP20, CETN2, CFP, CHST11, CHST3, CISH, CKS2, CLDN12, CLEC9A, CLIC2, CLIC5, CMIP, CNP, COPS5, COX7A2, CPE, CREB3L2, CREM, CSE1L, CSF2RB, CSGALNACT1, CST3, CSTB, CTSK, CXCR4, CYBA, CYBB, CYGB, DDIT3, DENND2B, DHX9, DKC1, DNAJB11, DNAJB2, DPEP1, DPF2, DPM1, DPYSL2, DUSP1, DUSP5, DYNC1LI1, ECH1, ECHS1, EDA, EGF, EGFR, EHD1, EIF1, EIF1B, EIF2S2, EIF4A3, ENG, EPHB6, EXOC1, EXOC6, F8, FADS6, FBXO21, FCN2, FCRL4, FHL3, FIS1, FKBP5, FMO5, FOS, FOXP1, FRAT1, FRY, FSTL1, FTL, FYN, GAB1, GATA3, GBP5, GCNT3, GCSAM, GET4, GLI3, GMFG, GNAI3, GNB1L, GNG11, GPR27, GRAP2, GRN, GZMM, H1-1, H1-2, H2AC6, H2BC5, HIPK2, HLA-B, HLA-DMB, HLA-DRB1, HMOX1, HMX2, HNF1A, HSF4, HSPB1, HUWE1, IGF1, IGF2, IL10, IL13, IL1B, IL2, IL23R, IL3RA, IL4R, IL5, IL6, INHA, INSIG1, IRF4, ITGAV, ITGB3, ITPRID2, KCNAB2, KLF5, KYNU, LAMTOR5, LAT, LAX1, LCK, LDLR, LGALS8, LGR5, LHCGR, LRRK2, LSM2, LUZP1, MAGEL2, MBP, MED14, MEF2A, MEN1, MGST3, MINPP1, MOG, MRC1, MT-ND4L, MTMR1, MTOR, MYO9A, NDUFB1, NDUFB8, NDUFC2, NET1, NFATC3, NFIA, NLRP7, NR2F2, NSD2, NSDHL, NVL, OAS2, ODF2, OLFM1, P2RY1, PAK2, PDE4DIP, PDGFA, PDGFB, PDLIM1, PELI2, PGK1, PIGT, PIK3R1, PIM2, PKN2, PLAGL1, PLCE1, PLCG1, PLS3, PLXNB3, PLXND1, PML, PMPCA, PNPLA2, POLR1H, POPDC1, POR, POU1F1, PPARG, PPIF, PPP1CB, PPP1CC, PPP1R11, PPT2, PRDM1, PRDM2, PRF1, PRKAB2, PRKAG2, PRKCA, PRKCH, PRKN, PRPF38A, PRRC2A, PSMB2, PSMB8, PSMD11, PSMD14, PSMD7, PTCH1, PTEN, PTPN4, PYY, RAMP2, RAP2C, RAPH1, RASL10A, RGS10, RGS6, RHEB, RHOA, RHOB, RIT1, RMC1, RNASEK, RNF114, ROMO1, RPS16, RPS21, RRBP1, RTN4R, RYR3, S100A4, SAMM50, SCMH1, SELENOF, SELPLG, SEMA4A, SERPINA3, SF3A1, SFRP5, SIAE, SIRT1, SLC16A1, SLC1A2, SLC22A7, SLC3A2, SLC4A4, SLC7A11, SLIRP, SMARCD1, SMC1A, SMYD1, SNCA, SNX27, SOCS2, SPATA13, STAM, STAR, STIL, STING1, STK17B, SUFU, SURF4, TBC1D2B, TCTN1, TESC, TFEC, TKT, TLR1, TLR7, TNF, TNRC6B, TNS3, TPM1, TPM2, TRAM2, TRD, TRIB2, TSPAN6, TUBB2B, TXNDC5, UBASH3A, UBE2L6, UBE2M, UNC5CL, UROS, USP3, UVRAG, VAPA, VAV3, VEGFA, VLDLR, VSIG4, WIPF1, WWTR1, XBP1, YPEL5, ZEB2, ZFP36, ZNF25, ZNF382, ZNHIT1

Column: ijbsv09p0907s2.xls-hiAB_vs_loAB-Symbol
Caption: loAB compared to hiAB; transcripts increased 1.4- to 1.6-fold in hiLG+loAB compared to hiLG+hiAB (**Supplementary Table 2**)  DE-genes of all comparisons  Click here for additional data file
Genes (374): ABI2, ACP5, ACY1, ADD2, ADIPOR1, ADRA2A, AEBP2, AFF1, AGPAT1, AGT, AHR, AKAP19, AKT3, AMBP, ANKH, ANO6, ANXA11, ANXA5, AP2M1, APPL1, ARC, ARF4, ARFGEF2, ARG1, ARHGAP31, ARHGAP36, ARHGAP6, ARHGEF12, ARID4B, ARL1, ARL2BP, ARRB2, ARRDC4, ARSA, ASAH1, ATF6, ATP11B, ATP2C1, ATP5F1E, AVPR2, AXL, BACH1, BAG6, BCL3, BMPR2, BNIP2, BNIP3L, BPNT2, BRAF, CABLES1, CALCRL, CAMK2G, CAPN2, CARD6, CARD8, CASK, CBLC, CCDC88A, CCND2, CCR2, CCSER2, CD36, CD3E, CD40, CD40LG, CD46, CD58, CD93, CDC14A, CDKN1B, CERT1, CETN2, CHM, CHMP1B, CHST11, CIDEB, CKB, CKLF, CLEC11A, CLIC5, CLU, CNOT6L, COL21A1, CORO1C, CRBN, CREBL2, CREBRF, CREG1, CREM, CRHR1, CSNK2A1, CTDSPL, CTIF, CTSC, CUX1, CXCL8, CYP2C19, DAG1, DDAH1, DDIT4, DENND4A, DOC2A, DPEP1, ECM1, EDA, EGF, EGFL8, EGFR, EGLN1, EIF1AX, EIF1B, EIF2AK1, EIF2S3, ELOC, EPGN, ERRFI1, ESAM, F11R, F13A1, F5, F8, FCER1G, FGF3, FGF8, FHL1, FHL3, FIG4, FOXO3, FRMD4B, FYN, FZD4, GABARAP, GABARAPL1, GAS6, GCLM, GCNT3, GET4, GGH, GLI3, GMFB, GNA13, GNAI1, GNAI3, GNAQ, GNB1L, GNB4, GP1BA, GPR137B, GSC2, GSK3B, GTF2A1, GZMB, HCFC2, HDC, HEATR1, HIPK1, HIPK3, HLA-A, HPX, HSPB1, HSPG2, IDO1, IDS, IL10, IL1B, IL6, INPP5F, INPP5K, IRAG1, IRF8, ITFG1, ITGA2, ITGA2B, ITGB3, ITPRID2, ITSN1, JAK2, KCNIP2, KLF4, KLF6, LAMP2, LAPTM4B, LCAT, LCN1, LGALS8, LILRB1, LIMS1, LIN7C, LITAF, LIX1L, LPAR1, LPL, LPP, LRP6, MAPRE2, MBP, MDM2, MED14, MEF2A, MGST1, MOB1B, MSL3, MTCH1, MTCH2, MTMR1, MYL12A, MYL9, NAMPT, NAPA, NCK2, NCOA1, NCOA2, NDFIP1, NDUFS2, NEDD9, NFAT5, NFE2, NFE2L2, NFIA, NFYA, NKX3-1, NLRC4, NLRP1, NLRP2, NME7, NOX1, NRAS, NRG3, NUDT4, NUMB, OCRL, ODF2, OXR1, P2RY12, PAEP, PAPSS2, PARP8, PAX1, PBX1, PDZK1IP1, PELI1, PF4, PGAM1, PGK1, PHF5A, PIK3CB, PIK3CG, PIP4K2A, PLCE1, PLD3, PLEKHO1, PLXNC1, PMAIP1, PNPLA2, PPP3CB, PPT2, PRDX3, PRDX6, PRKAA1, PRKCA, PRKCD, PRKCZ, PRKD2, PRKN, PRMT2, PROS1, PRRX2, PSEN1, PSMD11, PSME4, PTEN, PTPN1, PUM1, PYCARD, QPCT, RAB10, RAB3D, RAB5B, RAB7A, RALB, RAP2B, RBM38, REPS1, REPS2, RETSAT, RGS10, RHOA, RP2, RPLP1, RPP40, RTN2, RUNX1, SAMM50, SAR1B, SASH3, SEMA7A, SERINC3, SERPINB1, SFRP2, SGCB, SH3KBP1, SIX3, SLC24A3, SLC25A24, SLC25A5, SLC2A3, SLC2A4, SLC35A1, SLC40A1, SLC5A1, SLC7A11, SLC9A6, SLCO3A1, SLK, SMCP, SMURF2, SNRK, SORT1, SOX6, SRC, SSR3, ST8SIA1, STAT1, STAT3, STK39, SUFU, SULT1A1, TAL1, TAX1BP1, TCTN1, TESK2, TGFB1I1, THBS1, TIMM23, TIMP2, TIRAP, TMBIM6, TMEM237, TMEM59, TNF, TNFRSF11A, TNFSF14, TNFSF9, TNIK, TNPO1, TNRC6B, TOM1L1, TPM4, TRAM2, TRD, TREML1, TREML2, TSC22D3, TSNAX, TUBA1A, UBB, UBD, USP9X, VAMP7, VASH1, VCPIP1, VMA22, VPS36, WBP2, WDTC1, WIPF1, XK, XPR1, ZEB2, ZFHX3, ZFP36L1, ZFP36L2, ZMPSTE24, ZYX

Column: ijbsv09p0907s2.xls-hiLG_hiAB_vs_loLG_hiAB-Symbol
Caption: loAB compared to hiAB; transcripts increased 1.4- to 1.6-fold in hiLG+loAB compared to hiLG+hiAB (**Supplementary Table 2**)  DE-genes of all comparisons  Click here for additional data file
Genes (315): A1BG, AATF, ABI1, ABI3, ACP2, ACSL1, ACSL3, ADAM19, ADAR, ADGRG5, ADGRL3, ADIPOQ, ADORA2A, ADORA2B, AGPAT1, AKR1A1, ALDH3A2, ALKBH3, ANGPT2, ANTXR2, AOAH, APP, ARRB1, ASPH, ATF3, ATN1, ATP5MG, B4GALT5, BACE2, BANK1, BAZ1B, BCHE, BCL11B, CA13, CAPRIN1, CARD6, CARMIL1, CCL8, CD101, CD1D, CD2, CD247, CD27, CD274, CD302, CD3E, CD3G, CD52, CD7, CD8A, CD8B, CDC25B, CDH12, CDH23, CERT1, CES3, CETN2, CFB, CHAMP1, CHD3, CHD5, CHI3L1, CLDN20, CLINT1, CNP, CREM, CSF2, CSGALNACT1, CYBA, CYGB, CYP21A2, DAG1, DAZAP1, DCK, DHCR24, DICER1, DKC1, DNAJB11, DPM1, DPP7, DSPP, DUSP1, DYRK2, EHD1, EPHB6, ERI2, ETV1, ETV7, EXT1, F8, FCER1A, FCRL4, FGD3, FMO5, FOS, FOXP1, FOXP3, FRY, FSTL1, FYN, GABBR1, GART, GATA3, GBP1, GBP2, GCNT3, GET4, GLMN, GNAI3, GNB4, GP1BB, GPR158, GPR27, GSTA1, GSTA4, GZMM, H1-0, HDC, HDGFL3, HIPK2, HLA-B, HLA-DRB5, HMX2, HSF4, HTRA1, HUWE1, IDH3G, IFI35, IGF2, IKBKE, IL10, IL12RB1, IL13, IL1B, IL1RAP, IL2, IL3, IL33, IL3RA, IL4R, IL5, IL6, IL6R, IL6ST, IMMP2L, INPP4B, INSIG1, IPMK, ITGAL, ITGAV, ITGB3, ITM2B, ITPRID2, KCNAB2, KCNJ2, KCNQ3, KIDINS220, KMO, KNG1, LAMP1, LAP3, LAT, LAX1, LBP, LCK, LDLR, LEPR, LGALS3BP, LHCGR, LHFPL2, LRPPRC, LSM6, MAGEL2, MAGI3, MAN1B1, MAP3K8, MBP, MED14, MEN1, METAP1, MFN1, MOG, MRC1, MTMR1, MTMR9, MYD88, NAGK, NDFIP1, NECAB3, NEIL3, NISCH, NSDHL, NVL, PAK2, PAWR, PELI2, PEMT, PGRMC1, PHF19, PHYH, PIK3R1, PLAGL1, PLCG1, PLD3, PML, POLR1E, POR, POU2F1, PPARG, PRKCH, PRKN, PRKX, PSMB8, PSMD11, PSMD14, PSMD7, PTCH1, PTPN12, PUM1, PXN, RAB11FIP2, RAG1, RB1CC1, RBM47, RHOA, RHOB, RIPK2, RMC1, RNASEK, RNF114, RNF130, RNF149, RNF213, RREB1, RTN4R, RUFY2, RUNX1, S100A11, SATB1, SCMH1, SCPEP1, SELPLG, SEMA4A, SEPTIN6, SERINC2, SERPINA3, SF3A1, SH2D1B, SH3KBP1, SIRT1, SLC22A7, SLC7A11, SMYD1, SNCA, SOAT1, SPATA13, STAT3, STAT6, STING1, SUFU, SURF4, SYK, TARP, TBL1X, TDRD7, TEAD4, TET2, TFCP2, TGFB1, TICAM1, TIMELESS, TIMP1, TLR1, TLR2, TLR3, TLR4, TLR7, TLR9, TNF, TNFAIP2, TNFSF11, TNS3, TPD52L1, TPM2, TPR, TPST2, TRAM2, TRAPPC9, TRD, TRIB2, TRPC1, TSPAN6, TUBB2B, TUBB6, UBASH3A, UBE2M, UCHL1, USP3, UVRAG, VAV3, VEGFA, VLDLR, VSIG4, VSIR, WIPF1, WNT5A, WRNIP1, WWOX, ZFP36, ZFP36L2, ZNF207, ZNF25, ZNF382, ZNF674, ZP3

Column: ijbsv09p0907s2.xls-hiLG_hiAB_vs_hiLG_loAB-Symbol
Caption: loAB compared to hiAB; transcripts increased 1.4- to 1.6-fold in hiLG+loAB compared to hiLG+hiAB (**Supplementary Table 2**)  DE-genes of all comparisons  Click here for additional data file
Genes (300): AATF, ABCC4, ABI1, ABI2, ADGRL3, ADIPOR1, AGPAT1, AJUBA, AK2, AKAP19, AKT3, ANKH, ANKRD6, ANXA11, AP2B1, AP2M1, APP, AQP3, ARF4, ARHGAP10, ARHGAP31, ARHGAP6, ARHGEF12, ARL2BP, ASNS, ATF2, ATG4A, ATP2C1, ATP4B, ATP5F1E, ATP5MG, AXL, B4GALT5, BACE2, BAG5, BCHE, BCL2L1, BCL2L13, BCL3, BIRC5, BMPR2, BNIP3L, BPGM, BSCL2, CALD1, CAMK1, CAMKK2, CCND2, CD1D, CD34, CD46, CD58, CD93, CDKN2C, CDKN3, CES1, CETN2, CFB, CFTR, CHD3, CIDEB, CKB, CKLF, CLEC1B, CLIC5, CLMP, CNKSR3, CORO1C, COX7A2, CREBL2, CREG1, CRHR1, CSNK2A1, CTDSPL, CUX1, CXCL16, CXCL8, CYGB, CYS1, DAG1, DAPP1, DDAH1, DDIT4, DEPDC5, DOC2A, DPEP1, DSPP, DYNLL1, DYRK3, E2F4, ECM1, EFHD2, EGF, EGFL8, EGFR, EIF1, EIF1B, EIF2AK1, EIF5, EME1, EPHB6, ESAM, EYA1, F11R, F13A1, F5, FBXO7, FCER1G, FDFT1, FEN1, FERMT3, FGF3, FHL1, FHL3, FMR1, FOXO3, FOXP3, FSCN1, FZD4, GABARAP, GABARAPL1, GAS6, GCLM, GCNT3, GET4, GGT1, GHITM, GNAI1, GNAQ, GP1BA, GP1BB, GP5, GSN, GSTA1, GSTA4, GYPC, GZMB, HDC, HIPK1, HMMR, HSPG2, HTR2A, HTR2B, IDO1, IGF2, IGF2BP2, IL10, IL21, IL23R, ILK, INPP5K, IRAG1, ITGA2, ITGA2B, ITGB3, ITM2B, KALRN, KDELR2, KNTC1, LAP3, LAPTM4B, LHFPL2, LILRB1, LIMS1, LIPH, LITAF, LMBR1, LPL, LTA, MACO1, MAPRE2, MASTL, MAX, MBOAT2, MCF2, MEN1, MOB1B, MPL, MTCH1, MYL12A, MYL6, NAPA, NARF, NBEA, NCK2, NCOA1, NCOA7, NECAB3, NET1, NFAT5, NHEJ1, NR2F2, NVL, PARVB, PAWR, PBX1, PDE3A, PDZK1IP1, PEMT, PF4, PHKA1, PHKA2, PHLPP1, PIK3CG, PIP4K2A, PIP5K1A, PLCE1, PLG, PML, POLB, PPBP, PPM1J, PPP1R3D, PPT2, PRDX6, PRKAR2B, PRKN, PRMT2, PROS1, PSMD11, PSME4, PYGL, RAB27B, RAB3D, RAB8A, RAD54B, RAG1, RALBP1, RAP1A, RB1, RBM38, RBX1, RCBTB1, REPS1, REPS2, RGS3, RGS4, RHEB, RHOA, RHOBTB1, RNASE4, RNF150, RP1L1, RPGR, RPS6KA2, RTN2, SAR1B, SEPTIN5, SERPINE1, SET, SGSM3, SHROOM4, SIRT1, SLC25A5, SLC2A4, SLC40A1, SLC7A11, SLK, SMAD3, SMAD4, SMOX, SOAT1, SOD1, SORT1, SPHK2, SRC, STAT3, SUFU, SYNGR1, TESK2, TGFB2, TLN1, TMBIM6, TNF, TOM1L1, TPM2, TPM4, TPX2, TRD, TREML1, TSC2, TSNAX, TUBA1A, TUBA4A, TUBB1, TWIST1, UBAC1, UBB, UBE2C, UBE3B, USP14, WIPF1, WNT11, XBP1, XPR1, YPEL5, ZDHHC2, ZER1, ZFP36L1, ZYX

Column: ijbsv09p0907s2.xls-loLG_hiAB_vs_loLG_loAB-Symbol
Caption: loAB compared to hiAB; transcripts increased 1.4- to 1.6-fold in hiLG+loAB compared to hiLG+hiAB (**Supplementary Table 2**)  DE-genes of all comparisons  Click here for additional data file
Genes (376): AATF, ABHD5, ACER3, ACP2, ACSL4, ACY1, ADD2, ADIPOQ, ADORA2B, AEBP2, AFF1, AHR, AIF1, AKAP7, ALDH3A2, ANGPTL3, ANGPTL4, ANO6, ANTXR2, ANXA1, ANXA11, ANXA5, APOA4, APOA5, APOC1, APOC2, APOC3, APOH, APP, APPL1, ARC, ARFGEF2, ARL1, ARRB1, ARRB2, ARRDC3, ARRDC4, ARSA, ASAH1, ATP1B1, ATP6V1A, AVPR2, B4GALT5, BACE2, BACH1, BAG6, BCL11B, BCO2, BIRC2, BPNT2, BZW1, CABLES1, CALCRL, CAMK2G, CAPN2, CARD6, CARD8, CCNT2, CCR2, CCSER2, CD2, CD3E, CD3G, CD40LG, CDIPT, CDKN1B, CERT1, CES3, CHD3, CHI3L1, CHM, CHMP1B, CHST11, CIDEB, CKS2, CLEC2B, CLINT1, CLK1, COL21A1, CREBRF, CREM, CTIF, CTSC, CUL1, CYP21A2, DAG1, DAZAP1, DBT, DDX5, DENND2D, DIAPH3, DNAJA1, DNMT3A, DPP7, DYRK2, ECHS1, ECM1, EDA, EGFR, EGLN1, EIF1AX, ELK3, EPSTI1, EWSR1, EYA3, EZH1, F8, FCER1G, FGD3, FMR1, FOXN2, FOXP3, FYN, GABBR1, GART, GAS6, GCNT4, GET4, GHRL, GHSR, GLCE, GLMN, GMFB, GNAI3, GNAQ, GNB4, GNG10, GNS, GPIHBP1, GPNMB, GPR137B, GRK3, GSK3B, GSTA4, GSTO1, GSTP1, GZMB, H1-2, HEATR1, HGF, HIPK3, HLA-A, HNF1A, HNMT, HNRNPA2B1, HSPD1, ICOS, IFI44, IFIT2, IKBKE, IL10, IL12A, IL12B, IL13, IL1B, IL1RAP, IL1RN, IL23A, IL33, IL5, IL6, IL6R, IL6ST, IMMP2L, INHBB, INPP4B, INPP5K, IPCEF1, IRAK1, ISYNA1, ITFG1, ITGAV, ITGB3, ITM2B, ITPRID2, JAK2, KCNA3, KCNIP2, KDM6A, KIDINS220, KIF22, KIF2A, KLF6, KMO, KPNA5, LAMP1, LAT, LAYN, LCAT, LCN1, LDLR, LEF1, LEPR, LGALS8, LIN7C, LMF1, LPL, LRP6, LSM6, MAGI3, MAN1B1, MAPK4, MBNL3, MBP, MCCC2, MDM2, MED14, MEF2A, MTCH2, MTMR1, MTMR9, MTR, MYBL1, NAMPT, NAV3, NCOA2, NDFIP1, NDFIP2, NDUFS2, NECAB3, NFE2L2, NFIA, NFYA, NKX3-1, NOD2, NPSR1, NR1H2, NR1H3, NRG3, NSL1, NUMB, OXR1, PALLD, PARP14, PARP8, PARP9, PAWR, PAX1, PELI1, PEMT, PGAM1, PGK1, PHLPP1, PHYH, PIGT, PIK3C2A, PIK3CG, PIP4K2A, PLD3, PLSCR4, PLXNC1, PMAIP1, PPA1, PPARG, PPP3CB, PPT2, PRKAA1, PRRX2, PSEN1, PSMB8, PSMB9, PSMD11, PTEN, PTGS2, PTPN12, PUM1, PXN, PYCARD, QPCT, RAB11FIP2, RAB5B, RB1CC1, RBL2, RBM47, RETSAT, RIPK2, RNF130, RNF144B, RNF149, RNF19B, RP2, RPLP1, RTN2, RUFY2, RUNX1, S100A11, SAR1B, SATB1, SEC63, SEPTIN6, SERINC3, SERPINB1, SF3B1, SFRP1, SFRP5, SH3KBP1, SH3TC2, SIAE, SIX3, SKAP1, SKAP2, SLC25A24, SLC35A1, SLC35B3, SLC3A2, SLC7A11, SLC9A6, SLCO3A1, SLK, SMAD2, SNRK, SOAT1, SON, SORT1, SRGN, ST3GAL6, ST8SIA1, STAR, STAT1, STAT3, STAT4, STAT6, STEAP4, STK39, SULT1A1, SYNJ1, TBL1X, TCTN1, TDRD7, TFCP2, TFEC, TGFB1, TIMELESS, TIMP2, TK2, TLR7, TLR9, TMEM47, TNF, TNFRSF11A, TNFRSF1B, TNFSF9, TNIK, TNPO1, TOX, TP53INP1, TPD52L1, TPST2, TRAF2, TRAF6, TRAM2, TRAPPC9, TRD, TRPC1, TSSK1B, TUBB6, UCHL1, USP44, USP9X, VASH1, VCPIP1, VSIG10, VSIR, WIPF1, WNK3, WNT5A, WWP1, XPC, XRCC2, ZEB2, ZFHX3, ZFP36L1, ZFP36L2, ZNF23, ZNF25, ZNF585A

Column: ijbsv09p0907s2.xls-hiLG_loAB_vs_loLG_loAB-Symbol
Caption: loAB compared to hiAB; transcripts increased 1.4- to 1.6-fold in hiLG+loAB compared to hiLG+hiAB (**Supplementary Table 2**)  DE-genes of all comparisons  Click here for additional data file
Genes (318): AATF, ABCF1, ACTC1, ACVR2A, ADAM28, ADAM8, ADGRG5, AKAP19, AKR1B1, ANXA10, ANXA11, AP2B1, AP2M1, APP, AQP3, ARFGEF2, ARHGAP31, ARHGAP6, ARID4B, ARL2BP, ARNT, ARRB1, ASF1B, ASNS, ATG14, ATG4A, ATL3, AUH, AURKA, AURKB, AXIN1, B4GALT5, BACE2, BAG6, BCL3, BIRC5, BMP4, BRD2, BTG3, BUB1, C1S, CABLES1, CAMKK2, CASP4, CCNT2, CD40LG, CD83, CD86, CD8A, CDC42EP3, CDCA8, CDIPT, CDKN1A, CDKN3, CENPW, CEP170, CEP20, CERT1, CES1, CHD3, CHMP1B, CHST11, CISD2, CKB, CKS2, CLDN18, CLEC1B, CLIC4, CLIC5, CMIP, CNKSR3, COPS5, COX7A2, CPE, CSF2RB, CST3, CTSK, CUL1, CXCL8, CYBB, DAAM1, DAB2IP, DDIT3, DENND2B, DENND2D, DIP2B, DNAJB11, DNAJB2, DPEP1, DPF2, DUSP5, DYNLL1, ECHS1, ECM1, EIF1, EIF1B, EIF2AK1, EIF2S2, EME1, EMP1, ESCO1, EXOC1, EXOC6, EYA1, FBXO21, FERMT3, FHL3, FIS1, FLT3, FOXP3, FRMD4A, FTL, FXYD3, GAB1, GABARAPL1, GET4, GHRL, GNAI3, GNB1L, GNG11, GP1BB, GPNMB, GPR19, GRK3, GSTO1, GSTP1, GYPC, H1-1, H1-2, H1-3, H2AC6, H2BC5, HASPIN, HEATR1, HNF1A, HNRNPU, HPGD, HSPD1, IDI1, IGF2BP2, IK, IL10, IL10RB, IL12B, IL1B, IL1RAP, IL20RB, IL21, IL23A, IL23R, IL3RA, IL6, ILK, INHA, INHBA, INHBB, INPP5K, IRAK1, IRAK3, IRF4, ITM2B, KDSR, KNTC1, KRAS, KYNU, LAYN, LGR5, LIG3, LMBR1, LRP6, LRRK2, LSM12, MACO1, MAP3K1, MAPK10, MAPK4, MBTD1, MEN1, MID1, MMP7, MNDA, MOB1B, MRC1, MSH4, MTCP1, MYO9A, NBEA, NCKAP1, NCOR2, NDC80, NDFIP2, NDUFB1, NDUFB8, NDUFC2, NECAB3, NPSR1, NR2C2AP, NSD2, NVL, ODF2, PARP14, PARP9, PARVB, PAWR, PBX1, PCNA, PDE4DIP, PDIA4, PERP, PGK1, PHLPP1, PIK3C2A, PIP5K1A, PIP5KL1, PLA2G1B, PLCE1, PLK1, PLXNC1, PML, PMPCA, PNPLA2, POLR1H, POU1F1, POU3F4, PPARG, PPP1R3D, PPP3CB, PPT2, PRDM1, PRDX6, PRKAB2, PRKAR2B, PRKN, PSMD11, PUS7L, PYCARD, RAB11FIP2, RAB27B, RAD54B, RAP2C, RBL2, RHEB, RHOA, RNF13, ROMO1, RPS21, RRBP1, RYR3, S100A4, SAMM50, SASH3, SEPTIN5, SFRP5, SGO1, SIAE, SIRT1, SLC25A38, SLC38A6, SLC3A2, SMOX, SNCA, SNRPB2, SOAT1, SOD1, STAM, STAR, STAT3, STAU1, STIL, STK17B, TCEA1, TESC, TESK2, TFEC, TKT, TLR7, TNFRSF11A, TNFSF11, TOM1L1, TP53INP1, TPM1, TPX2, TRAF2, TRAM2, TRD, TRIB3, TRIOBP, TRPC1, TSPAN6, TUBA1A, TUBA4A, TXNDC5, UBAC1, UBE2M, UBE2N, UBE3B, UCHL1, UNC5CL, UQCR10, UROS, VAPA, VCPIP1, VLDLR, VSIG10, WIPF1, WNK3, WNT5A, WWP1, WWTR1, XBP1, XCL1, XPO1, XPR1, YPEL5, ZEB2, ZER1, ZNHIT1, ZYX
